Paper: PMC10787008
Source: Rummagene, which extracts columns of genes from supplementary tables. Genes are given as human symbols even where the study used another organism, and not in the table's order.

Column: 18_2023_Article_5060.nxml--Gene
Caption: Total RNA was extracted using Easy-blue reagent (Intron, #**1**)  Primer sequences for real-time PCR analysisCHCHD2BCL2L1POU5F1SOX2TPAX6NESOTX2SOX17ID1SLC35F218S
Genes (11): BCL2L1 CHCHD2 ID1 NES OTX2 PAX6 POU5F1 SLC35F2 SOX17 SOX2 TBXT
